Source: Rummagene, which extracts columns of genes from supplementary tables. Genes are given as human symbols even where the study used another organism, and not in the table's order.

Genes (11): IFIT1, IFITM1, IFNA1, IFNB1, IFNG, IRF9, ISG15, OAS2, OAS3, STAT1, STAT2
Column: 41467_2024_54757_MOESM1_ESM.pdf-20-Unnamed_0

Paper: PMC11603169
